Paper: PMC7921413 (part 2 of 6)
Source: Rummagene, which extracts columns of genes from supplementary tables. Genes are given as human symbols even where the study used another organism, and not in the table's order.

Column: 41467_2021_21650_MOESM5_ESM.xlsx-002_DE-CD34-_Blasts_Calprotectin_AZU1-
Caption: all four patients along with data from CD34+ bone marrow cells of a healthy individual**2**  Supplementary Data 2
Genes (2297): AAK1, ABCA1, ABCA7, ABCC3, ABCD1, ABCF1, ABHD11, ABHD2, ABHD5, ABI3, ABL2, ABR, ACAP2, ACAP3, ACBD3, ACER3, ACIN1, ACOT9, ACP3, ACSL1, ACSL3, ACSL4, ACSS2, ACTN1, ACTN4, ACTR2, ACTR3, ACVR1B, ADA2, ADAM10, ADAM15, ADAM8, ADAM9, ADAMTS5, ADAP1, ADAP2, ADCY4, ADD3, ADGRA2, ADGRE3, ADGRE5, ADIPOR2, ADM, ADPGK, ADPRH, ADRB2, AFF2, AFF4, AGAP3, AGFG1, AGO3, AGO4, AGPAT3, AGTPBP1, AGTRAP, AHNAK, AIF1, AIM2, AKAP10, AKAP13, AKAP8, AKAP9, AKNA, AKT1, ALDH3B1, ALOX5, ALOX5AP, ALYREF, ANGPT2, ANKFY1, ANKHD1, ANKRD11, ANKRD12, ANKRD13A, ANKRD13D, ANKRD17, ANKRD22, ANKRD44, ANKRD50, ANKS1A, ANO6, ANO8, ANP32B, ANXA1, ANXA11, ANXA2, ANXA5, AOAH, AP1M1, AP1S2, AP1S3, AP2A1, AP2A2, AP2S1, AP3B1, AP3D1, AP4E1, AP5B1, APAF1, APBB1IP, APC, APLP2, APOBEC3A, APOBEC3B, APOBR, APOC1, APOE, AQP9, ARAP1, ARAP3, AREL1, ARFGEF1, ARFIP1, ARG1, ARHGAP12, ARHGAP18, ARHGAP19, ARHGAP24, ARHGAP26, ARHGAP27, ARHGAP30, ARHGAP35, ARHGAP4, ARHGAP45, ARHGAP6, ARHGEF1, ARHGEF10L, ARHGEF11, ARHGEF40, ARID1A, ARID3A, ARIH1, ARL11, ARL4C, ARL8B, ARNT, ARPC1B, ARPC4, ARPC5, ARRB2, ARRDC1, ARRDC4, ARSB, ARSG, ASAH1, ASAP1, ASCC3, ASGR1, ASGR2, ASH1L, ASIC2, ASL, ASPH, ASRGL1, ASXL1, ASXL2, ATAD2B, ATF4, ATF5, ATG12, ATG16L2, ATG2A, ATG3, ATG7, ATM, ATP10D, ATP11A, ATP11B, ATP13A3, ATP2A2, ATP2B1, ATP5F1E, ATP5MJ, ATP6V0A1, ATP6V0B, ATP6V0D1, ATP6V1A, ATP6V1B2, ATP6V1C1, ATP6V1E1, ATP9B, ATRN, ATXN1, ATXN1L, ATXN2, ATXN7L3, AVL9, AXIN1, AZI2, AZIN1, AZU1, B3GALT6, B4GALT1, B4GALT5, BACH1, BAIAP2, BASP1, BAX, BAZ1A, BAZ1B, BAZ2A, BAZ2B, BBC3, BCL2A1, BCL2L11, BCL3, BCL6, BCLAF1, BDP1, BEST1, BICD2, BICRA, BID, BIN2, BIRC6, BLOC1S1, BLTP1, BLTP2, BLTP3B, BMAL1, BOD1L1, BORCS8, BPI, BPNT2, BPTF, BRAT1, BRCA2, BRD1, BRD10, BRD4, BRD7, BRI3, BRI3BP, BRWD3, BST1, BTAF1, BTBD2, BTBD7, BTG1, BTK, BUD13, C11orf21, C19orf38, C1orf162, C1orf54, C2, C2CD2L, C3, C3AR1, C3orf62, C4orf33, C5AR1, C5AR2, C6orf89, C8orf82, C9orf72, CA2, CA5A, CAB39, CACNA2D3, CACNA2D4, CADM1, CALM1, CAMK1, CAMK2D, CAMKK2, CAMSAP2, CAMTA2, CAPG, CAPN2, CAPN3, CAPNS1, CARD16, CARD6, CARD9, CARHSP1, CASP1, CASP4, CAST, CATIP, CATSPER1, CAVIN3, CBL, CBX4, CC2D2A, CCAR1, CCDC112, CCDC144A, CCDC159, CCDC186, CCDC69, CCDC82, CCDC88A, CCDC88B, CCDC88C, CCDC9, CCDC93, CCL23, CCL3, CCL5, CCND3, CCNL1, CCNY, CCNYL1, CCR1, CCR2, CD101, CD14, CD163, CD180, CD1D, CD300C, CD300E, CD300H, CD300LB, CD300LF, CD302, CD33, CD36, CD37, CD4, CD44, CD48, CD53, CD55, CD84, CD86, CD93, CDA, CDC42BPB, CDC42EP1, CDC42EP3, CDC42SE1, CDC5L, CDH23, CDHR3, CDK11A, CDK11B, CDK12, CDK13, CDK19, CDKN1A, CDKN1B, CDKN2A, CDKN2B, CDKN2C, CDKN2D, CDV3, CDYL, CEBPB, CEBPD, CEBPE, CELF1, CELF2, CENPB, CENPE, CEP162, CEP164, CEP192, CEP350, CEP63, CEP85L, CERT1, CES1, CFD, CFLAR, CFP, CHCHD1, CHCHD10, CHD3, CHD7, CHD8, CHFR, CHKB, CHML, CHMP2A, CHMP4A, CHMP4B, CHST15, CHST2, CHSY1, CHUK, CIC, CILK1, CIMAP1B, CITED4, CKAP4, CLASP2, CLASRP, CLCF1, CLEC12A, CLEC12B, CLEC1B, CLEC4A, CLEC4D, CLEC4E, CLEC5A, CLEC7A, CLIP1, CLMN, CLPB, CLPTM1L, CLTA, CLTC, CLTCL1, CMIP, CMTM4, CMTM6, CNIH4, CNTLN, COL6A3, COL9A2, COLGALT1, COMMD9, COP1, COPA, COQ2, CORO1A, CORO7, COTL1, COX17, COX8A, CPD, CPEB2, CPEB3, CPEB4, CPM, CPPED1, CPQ, CPSF2, CPVL, CR1, CR1L, CREB3L2, CREB5, CREBBP, CRIP1, CRIP3, CRISPLD2, CRTAM, CRTAP, CRTC1, CRYBG1, CRYBG3, CSF1R, CSF2RA, CSF2RB, CSF3R, CSGALNACT2, CSK, CSNK1D, CSNK1G2, CSPP1, CST3, CSTA, CSTB, CT45A1, CT45A10, CT45A2, CT45A3, CT45A5, CT45A6, CT45A7, CT45A9, CTBP1, CTBP2, CTDNEP1, CTDP1, CTDSP1, CTNNA1, CTSA, CTSB, CTSC, CTSD, CTSG, CTSH, CTSL, CTSS, CUEDC1, CUL3, CUL9, CWC25, CX3CR1, CXCL16, CXCR2, CXCR4, CXorf38, CYB5R4, CYBA, CYBB, CYCS, CYP1B1, CYP27A1, CYRIA, CYRIB, CYTH1, CYTH4, DAAM1, DAAM2, DAPP1, DAZAP1, DBI, DBNL, DCP2, DCTN4, DDRGK1, DDX17, DDX21, DDX39B, DDX46, DDX59, DDX6, DDX60L, DECR1, DEF8, DEFB1, DENND10, DENND1A, DENND1C, DENND3, DENND4A, DENND4B, DENND5A, DEPDC5, DESI1, DGAT1, DGAT2, DGCR2, DGKD, DGKG, DGKZ, DHRS9, DHX34, DIAPH1, DIAPH2, DICER1, DIPK2A, DISC1, DISP2, DLG1, DLG4, DLGAP5, DMXL1, DMXL2, DNAAF11, DNAAF9, DNAH1, DNAH17, DNAH6, DNAJA2, DNAJC13, DNAJC21, DNAJC4, DNAJC5, DNM2, DNMT1, DOCK10, DOCK11, DOCK2, DOCK5, DOCK8, DOK2, DOK3, DOP1B, DOT1L, DPEP2, DPH3, DPP8, DPP9, DPYD, DPYSL2, DRAM2, DTX4, DUS1L, DUSP1, DUSP6, DVL1, DYNC1I2, DYNC1LI2, DYNLL2, DYRK1A, DYSF, E2F3, ECE1, ECHDC1, ECPAS, EDEM1, EDEM3, EEA1, EEIG2, EFHD2, EFR3A, EHBP1L1, EHD1, EHD4, EIF2S2, EIF3A, EIF4A1, EIF4E2, EIF4E3, EIF4EBP2, EIF4G1, EIF4G3, EIF5, ELF4, ELL, ELMO2, EMB, EMC1, EMILIN2, EML3, EML4, EMP3, ENC1, ENTPD1, ENTPD4, EP300, EP400, EPN1, EPN2, EPS8, EPS8L1, ERBIN, ERC1, ERLIN2, ERN1, ERP29, ESYT2, ESYT3, ETF1, EVI2A, EVI2B, EVI5, EXOC1, EXOC3, EXTL3, F13A1, F5, F8A1, FAF1, FAM107B, FAM120A, FAM133B, FAM151B, FAM168A, FAM178B, FAM193B, FAM20C, FAM217B, FAM32A, FAM50A, FAM78A, FAR1, FBN2, FBP1, FBRS, FBRSL1, FBXL19, FBXL5, FBXO25, FBXO41, FBXO9, FBXW2, FBXW4, FBXW7, FCAR, FCER1G, FCER2, FCGR1A, FCGR2A, FCGR2B, FCGR2C, FCGR3A, FCGR3B, FCGRT, FCN1, FCN2, FES, FEZ1, FEZ2, FGD2, FGD3, FGD4, FGL2, FGR, FHIP1B, FHOD1, FKBP15, FKBP2, FLACC1, FLCN, FLII, FLNA, FLOT1, FLOT2, FMN1, FMNL1, FMR1, FNDC3B, FNIP2, FOLR2, FOLR3, FOS, FOSB, FOSL2, FOXJ2, FOXN2, FOXP4, FPR1, FRAT1, FRAT2, FRMD3, FRY, FRYL, FURIN, FUT4, FYB1, FYN, G0S2, G6PD, GAA, GAB2, GAB3, GABARAPL1, GABBR1, GABPB2, GADD45B, GAK, GALC, GALNT1, GALNT10, GAPT, GAPVD1, GAREM2, GAS2L1, GAS7, GASK1B, GATAD1, GATAD2A, GBA1, GBF1, GCA, GDPD5, GGA1, GGA2, GGNBP2, GGT1, GIGYF2, GIMAP4, GIMAP8, GIT2, GK, GK5, GLA, GLIPR1, GLIPR2, GLRX, GLT1D1, GLYR1, GM2A, GMEB1, GMFB, GMIP, GNA13, GNAI2, GNAQ, GNAS, GNB1, GNB2, GNGT2, GNPTAB, GNS, GOLGA1, GOLGA2, GOLGA4, GOLGA6L7, GOLGA8N, GOLGB1, GP6, GPCPD1, GPD2, GPR132, GPR160, GPR18, GPR183, GPR35, GPR65, GPR85, GPSM3, GPX1, GRB2, GRIK1, GRINA, GRK2, GRK3, GRK6, GRN, GSAP, GSK3A, GSN, GSR, GTF2A1, GTPBP2, GTSF1, GUSB, GYG1, H1-10, H2AJ, H6PD, HACD4, HADHA, HAL, HAUS8, HAVCR2, HBEGF, HCAR2, HCAR3, HCFC1, HCK, HCLS1, HCST, HDAC10, HDAC4, HDAC7, HDAC9, HDGF, HEATR3, HEATR5A, HEBP2, HECA, HECTD4, HELZ, HELZ2, HERPUD1, HERPUD2, HIF1A, HIGD2A, HIP1, HIPK1, HIPK2, HIPK3, HIRA, HK1, HK2, HK3, HLX, HMGB2, HMGXB4, HMMR, HMOX1, HNMT, HNRNPU, HNRNPUL2, HOMER3, HOOK3, HOXA3, HOXA5, HP, HPD, HPS5, HRH2, HSD17B4, HSPA12B, HSPA6, HSPBAP1, HUWE1, HVCN1, HYCC1, HYCC2, IBTK, ID2, IDE, IDH1, IER2, IER3, IER5, IFFO1, IFI30, IFNAR1, IFNGR1, IFNGR2, IGBP1, IGF2R, IGSF6, IKBIP, IL10RA, IL10RB, IL12RB1, IL13RA1, IL17RA, IL18BP, IL18RAP, IL1R2, IL1RAP, IL1RN, IL31RA, IL4I1, IL4R, IL6R, IL6ST, IMMT, IMPDH1, INCENP, ING1, INIP, INPP4A, INPPL1, INSL6, INTS1, INTS6, IPCEF1, IPMK, IPO8, IQCE, IQGAP1, IQSEC1, IRAK1, IRAK3, IRAK4, IREB2, IRF2, IRF2BP2, IRF3, IRF7, IRF8, IRS2, ISLR2, ITGA7, ITGAD, ITGAL, ITGAM, ITGAX, ITGB2, ITPK1, ITPR2, ITPRIP, ITPRIPL2, ITSN1, ITSN2, IVNS1ABP, JAK2, JAML, JARID2, JAZF1, JDP2, JMJD1C, JMJD6, JOSD2, JPH4, JUN, JUNB, JUND, KANSL1, KAT2B, KAT6A, KBTBD11, KBTBD12, KCNAB2, KCNC1, KCNC3, KCNE1, KCNE3, KCNE5, KCNH2, KCNK6, KCNQ1, KCTD12, KCTD7, KDELR1, KDM2A, KDM3B, KDM4B, KDM5A, KDM6A, KDM6B, KDM7A, KIAA0232, KIAA0319L, KIAA0513, KIAA0930, KIAA2013, KIDINS220, KIF13A, KIF13B, KIF1B, KIF1C, KIF21B, KIF22, KIF26B, KIF5B, KIF5C, KLF11, KLF13, KLF2, KLF4, KLF6, KLF7, KLHL17, KLHL18, KLHL2, KLHL8, KLK1, KLK11, KMT2B, KMT2C, KMT2D, KNSTRN, KPNA2, KPNA4, KRT23, KSR1, KYNU, L3MBTL3, LACTB, LAMP1, LARP1, LARP7, LAT, LAT2, LBR, LCORL, LCP1, LDB1, LDLR, LDLRAD3, LFNG, LGALS1, LGALS12, LGALS2, LGALS3, LILRA1, LILRA2, LILRA5, LILRA6, LILRB1, LILRB2, LILRB3, LILRB4, LILRB5, LIMK1, LIN7A, LITAF, LMNA, LMNB1, LMO4, LMTK1, LNPEP, LOC102723475, LONRF1, LONRF3, LPAR2, LPCAT1, LPGAT1, LPL, LPP, LPXN, LRG1, LRP1, LRP10, LRP3, LRP8, LRRC25, LRRC4, LRRC8C, LRRFIP1, LRRK2, LSM11, LSM14B, LSP1, LST1, LTA4H, LTB4R, LTBR, LY86, LY96, LYAR, LYN, LYST, LYZ, MAFB, MAFG, MAGT1, MALT1, MAML1, MAN2A1, MAN2B1, MAN2B2, MANBA, MANF, MAP2K1, MAP2K2, MAP2K3, MAP2K6, MAP2K7, MAP3K1, MAP3K11, MAP3K2, MAP3K3, MAP3K5, MAP4K4, MAP7D1, MAPK1, MAPK14, MAPK8IP3, MAPKAPK2, MAPRE1, MARCKS, MARCO, MARK2, MARK3, MARK4, MAST3, MBD2, MBD6, MBP, MBTPS1, MCEMP1, MCL1, MCMBP, MCTP1, MCU, MDFIC, MDM2, ME2, MECP2, MED13, MED13L, MEF2A, MEF2D, MEFV, MEGF9, METRNL, METTL25B, METTL9, MEX3C, MFN2, MFSD1, MFSD2A, MGA, MGAM, MGAT1, MGAT4B, MGRN1, MGST2, MICAL1, MICAL2, MICALL2, MICOS10, MICU1, MID1IP1, MIDN, MIER1, MILR1, MINDY1, MINK1, MIS18BP1, MITF, MKNK1, MKNK2, MKRN1, MLKL, MLLT1, MLLT10, MMP17, MMP19, MMP25, MNDA, MNT, MOB1B, MOB3A, MOB3B, MON1B, MOSPD2, MOSPD3, MPC1, MPEG1, MPHOSPH6, MPO, MPP2, MPP7, MR1, MROH1, MROH6, MRPL33, MRPL41, MS4A14, MS4A3, MS4A4A, MS4A4E, MS4A6A, MS4A6E, MS4A7, MSL1, MSL3, MSN, MSRB1, MT-CO2, MT-ND3, MT1E, MT1F, MT1X, MT2A, MTCL2, MTDH, MTF1, MTHFD2, MTHFR, MTIF2, MTMR11, MTMR3, MTMR6, MTMR9, MTO1, MTPN, MTSS1, MVP, MX2, MXD1, MXD3, MXI1, MYADM, MYCBP2, MYCL, MYD88, MYH9, MYL12A, MYO15B, MYO1F, MYO1G, MYO5A, MYO6, MYO9B, MYOF, N4BP1, NAAA, NABP1, NACA2, NACC1, NACC2, NADK, NAGA, NAGK, NAGPA, NAIP, NAMPT, NARS1, NBEAL2, NBPF10, NBPF12, NBPF14, NBPF20, NBPF8, NBR1, NCAM1, NCAPD2, NCEH1, NCF1, NCF2, NCF4, NCKAP1L, NCKAP5L, NCOA1, NCOA2, NCOA3, NCOA4, NCOA6, NCOR2, NCR1, NDEL1, NDRG1, NDST1, NDUFB1, NDUFB9, NDUFV3, NECTIN1, NEDD9, NEK3, NEMF, NETO2, NEU1, NEXN, NF1, NFAM1, NFATC2IP, NFE2L1, NFE2L2, NFIC, NFIL3, NFKB1, NFKB2, NFKBIE, NHS, NHSL2, NIBAN1, NIBAN2, NICOL1, NID1, NIN, NINJ1, NIPBL, NKG7, NKTR, NLRC4, NLRC5, NLRP1, NLRP12, NLRP3, NMT1, NMUR1, NOCT, NOD2, NOTCH2, NOTCH2NLA, NPC2, NPEPL1, NPIPB13, NPL, NPLOC4, NPTN, NQO2, NR3C1, NR4A2, NRBF2, NRBP2, NRGN, NRM, NSA2, NSD1, NSMCE2, NSMF, NUAK2, NUDT16, NUFIP2, NUMB, NUP210, NUP214, NUP50, NUP58, NUP62, NXF1, NXPE3, OAS1, OASL, OAZ1, OCEL1, OGDH, OGFR, OGFRL1, OLIG1, OR52K1, OR52K2, OR5H14, OR7A17, OR7C1, OSBP, OSBPL11, OSBPL2, OSBPL5, OSBPL8, OSCAR, OSTF1, OTUD1, OTULIN, OTULINL, OXA1L, OXSR1, P2RX7, P2RY13, P2RY2, PABPC1, PABPC3, PABPC4, PACC1, PACS2, PADI2, PADI4, PAG1, PAK1, PAK2, PANX2, PAPOLG, PARP8, PARVG, PAXBP1, PBRM1, PCBP2, PCF11, PCMT1, PCNX1, PCSK7, PCYT1A, PDCD10, PDCD6IP, PDE1B, PDE3B, PDE4A, PDE4D, PDE7A, PDE8A, PDK4, PDLIM5, PDLIM7, PDP1, PDXK, PEAK3, PECAM1, PELI1, PER1, PF4, PFKFB3, PGAM1, PGAP6, PGCKA1, PGD, PGGT1B, PGP, PGPEP1, PHACTR2, PHACTR3, PHC2, PHF2, PHF20L1, PHF21A, PHF3, PHIP, PHKA2, PHLDA2, PICALM, PID1, PIEZO1, PIGB, PIGS, PIK3AP1, PIK3C2A, PIK3CA, PIK3CB, PIK3CD, PIK3R2, PIK3R5, PIKFYVE, PILRA, PIP4P2, PITPNA, PITPNM1, PIWIL4, PJA2, PKM, PKN1, PLAUR, PLBD1, PLCB2, PLCB3, PLCG2, PLD1, PLD3, PLEC, PLEK, PLEKHA2, PLEKHB2, PLEKHG2, PLEKHG3, PLEKHM1, PLEKHM2, PLEKHO1, PLEKHO2, PLIN2, PLK3, PLOD1, PLOD3, PLP2, PLPPR2, PLPPR3, PLXDC2, PLXNB2, PLXNC1, PNKP, PNP, PNPLA2, PNPLA6, PNPLA8, POFUT4, POGK, POGZ, POLD3, POLE3, POLE4, POLK, POR, POTEE, POTEI, POU2F2, PPARA, PPARGC1A, PPARGC1B, PPFIA1, PPFIA4, PPIF, PPIG, PPM1G, PPM1M, PPP1R12A, PPP1R12B, PPP1R12C, PPP1R14B, PPP1R15B, PPP1R18, PPP1R27, PPP1R3D, PPP1R9B, PPP2R5A, PPP4R1, PPP4R2, PPP6R2, PPTC7, PRAM1, PRDM2, PRDX5, PREX1, PRICKLE1, PRKACA, PRKAG2, PRKAR2A, PRKAR2B, PRKCA, PRKCB, PRKCD, PRKCSH, PRKX, PRLR, PRMT2, PROK2, PROSER1, PRP4K, PRPF19, PRPF38B, PRPF8, PRR11, PRR12, PRR14L, PRRC2C, PRRG4, PSAP, PSD4, PSEN1, PSPN, PSRC1, PSTPIP1, PSTPIP2, PTAFR, PTBP1, PTBP3, PTCH2, PTDSS1, PTEN, PTGR3, PTK2B, PTK6, PTP4A2, PTPN12, PTPN18, PTPN2, PTPN22, PTPN6, PTPN9, PTPRC, PTPRE, PTPRJ, PTPRO, PURA, PXK, PXN, PXYLP1, PYCARD, PYGL, QKI, QPCT, QSER1, QSOX1, RAB11FIP1, RAB12, RAB21, RAB24, RAB27A, RAB31, RAB32, RAB3D, RAB3GAP2, RAB44, RAB6A, RAB8B, RABGEF1, RABL6, RAC1, RAC2, RAD21, RAE1, RAF1, RALB, RALGAPA2, RALGAPB, RAP1A, RAP1GAP2, RAPGEF1, RARA, RARS1, RASA1, RASA2, RASGRP4, RASSF2, RASSF3, RASSF4, RASSF5, RBKS, RBM25, RBM33, RBM38, RBM47, RBMS1, RBPJ, RC3H1, RCBTB2, RCN3, RCOR1, REEP3, REEP4, REEP5, REL, RELT, REPS2, RESF1, RETN, RFLNB, RFX8, RGS18, RGS19, RGS2, RHBDF2, RHBDL2, RHOA, RHOB, RHOG, RHOQ, RHOU, RIC1, RICTOR, RILPL2, RIN1, RIN2, RINL, RIOK3, RIPOR2, RIT1, RNASE1, RNASE2, RNASE3, RNASE6, RNASEK, RNASET2, RNF13, RNF130, RNF135, RNF149, RNF166, RNF169, RNF175, RNF19B, RNF213, RNF24, RNF41, RNH1, RNPEP, RNPEPL1, ROCK1, ROCK2, ROGDI, RP2, RPA4, RPGR, RPL28, RPL39L, RPS6KA1, RPS6KA3, RPS6KA4, RRBP1, RRP12, RSF1, RSRC1, RTN3, RTN4, RUMY1, RUMY2, RUMY4, RUNX2, RXFP2, RXRA, RYK, RYR1, S100A10, S100A11, S100A12, S100A4, S100A6, S100A8, S100A9, S100P, S1PR3, SAMD1, SAMD4A, SAMD4B, SAMD8, SAMHD1, SAMSN1, SAP30, SAP30BP, SAPCD2, SAT1, SATB2, SBF2, SBNO2, SCAF1, SCAF11, SCIMP, SCLT1, SCPEP1, SCUBE1, SDCBP, SDF2L1, SDR42E2, SEC11A, SEC16A, SEC23B, SEC24D, SEC63, SECTM1, SEL1L, SELENON, SELENOO, SELPLG, SEMA4A, SEMA4B, SEMA4D, SENP6, SERINC2, SERPINA1, SERPINB10, SERPINB2, SERPINB8, SERTAD3, SESTD1, SETD1B, SETD2, SETD5, SETX, SFMBT1, SFT2D2, SFXN5, SGK1, SGMS2, SGSH, SGSM2, SH2B3, SH2D3C, SH3BP1, SH3BP2, SH3BP5, SH3GLB1, SH3GLB2, SH3KBP1, SHC2, SHKBP1, SHOC2, SHTN1, SIAH2, SIDT2, SIGLEC14, SIGLEC5, SIGLEC7, SIGLEC9, SIK1, SIK3, SIPA1, SIPA1L1, SIRPA, SIRPB1, SIRPB2, SIRPD, SIRPG, SIRT7, SKAP2, SKI, SLA, SLAIN2, SLC11A1, SLC12A6, SLC12A9, SLC15A2, SLC15A3, SLC16A3, SLC16A5, SLC1A3, SLC20A1, SLC22A15, SLC22A4, SLC24A4, SLC25A20, SLC25A21, SLC25A24, SLC25A28, SLC25A37, SLC26A11, SLC26A6, SLC27A1, SLC2A14, SLC2A3, SLC2A6, SLC2A9, SLC30A1, SLC31A1, SLC31A2, SLC35E1, SLC36A1, SLC36A4, SLC37A2, SLC38A10, SLC38A12, SLC39A7, SLC43A2, SLC44A1, SLC45A4, SLC49A4, SLC5A3, SLC66A2, SLC67A1, SLC6A6, SLC71A2, SLC75A1, SLC7A7, SLC8A1, SLC9A1, SLCO3A1, SLCO4C1, SLFN12, SLFN5, SLITRK4, SLMAP, SLTM, SLX1A, SLX1B, SMAD2, SMAP2, SMARCA2, SMARCD3, SMC1A, SMCHD1, SMCO4, SMCR8, SMG1, SMIM14, SMPDL3A, SMS, SNAPC2, SNTB2, SNX10, SNX12, SNX13, SNX14, SNX18, SNX24, SNX27, SNX29, SNX30, SNX6, SOAT1, SORT1, SOS1, SOS2, SOX13, SP1, SP100, SP110, SPAG9, SPATA1, SPATA13, SPCS3, SPDYE18, SPECC1, SPEN, SPG11, SPI1, SPIDR, SPOCK1, SPOPL, SPPL2A, SPPL3, SPTAN1, SPTLC2, SPTSSA, SPTY2D1, SRA1, SRD5A1, SREK1, SRF, SRGAP1, SRGAP2, SRGAP2B, SRGAP2C, SRGN, SRPK2, SRRM2, SRSF4, SSH1, SSH2, SSTR2, ST14, ST3GAL5, ST3GAL6, ST8SIA4, STAB1, STAC3, STAG2, STAT1, STAT2, STAT6, STAU2, STEAP3, STEAP4, STK10, STK11, STK11IP, STK17B, STK24, STK38, STK38L, STK39, STK4, STRN4, STS, STX10, STX11, STX12, STX3, STX7, STX8, STXBP2, SUCLG2, SUGP2, SULF2, SULT1A3, SULT1B1, SUN1, SUSD1, SUSD6, SYAP1, SYCP2, SYK, SYNE3, SYNJ1, SYT17, SYTL3, TACC1, TADA2B, TADA3, TAF1, TAF12, TAF13, TAF4, TAGAP, TANK, TAOK1, TASL, TASOR, TASOR2, TAX1BP1, TBC1D1, TBC1D10B, TBC1D12, TBC1D2, TBC1D8, TBC1D9, TBL1X, TBXAS1, TCF20, TCF25, TCHP, TCIRG1, TCN1, TDRD7, TDRD9, TECPR1, TEDC1, TENT4B, TEP1, TES, TESC, TET2, TET3, TEX2, TFCP2, TFEB, TFEC, TGFB1, TGFBI, TGM2, TGOLN2, THBS1, THEMIS2, TIMP1, TIMP2, TK2, TKT, TLE4, TLK2, TLN1, TLR1, TLR2, TLR4, TLR5, TLR6, TLR7, TLR8, TM9SF3, TM9SF4, TMED10, TMED8, TMEM120A, TMEM127, TMEM131, TMEM144, TMEM150B, TMEM154, TMEM164, TMEM167A, TMEM167B, TMEM170B, TMEM175, TMEM229A, TMEM38A, TMEM39A, TMEM63B, TMEM71, TMEM88, TMF1, TMOD3, TMPO, TMSB10, TMSB4X, TMT1A, TMTC1, TMTC2, TMUB2, TMX4, TNFAIP2, TNFAIP6, TNFAIP8, TNFRSF10B, TNFRSF14, TNFRSF1B, TNFSF10, TNFSF13B, TNK2, TNNI2, TNNT1, TNRC18, TNS3, TOLLIP, TOM1, TOP1, TOP2A, TOP3A, TOR1A, TOR4A, TP53BP2, TP53INP2, TPCN2, TPM4, TPP1, TPR, TPT1, TRABD, TRAFD1, TRAK1, TRAM2, TRAPPC10, TRAPPC14, TREM1, TRERF1, TRIB1, TRIM11, TRIM25, TRIM28, TRIM33, TRIM38, TRIM44, TRIM7, TRIM8, TRIOBP, TRIP12, TRMT6, TRPM2, TRPM4, TRPS1, TSHZ3, TSPAN14, TSPO, TSPOAP1, TST, TTC13, TTC21A, TTC7A, TTL, TTLL3, TTLL4, TTYH3, TUBB2A, TUBB6, TUBGCP2, TUG1, TUT7, TWF2, TXNIP, TYK2, TYMP, TYROBP, U2AF2, UAP1L1, UBAC1, UBALD2, UBASH3B, UBE2D1, UBE2D3, UBE2E1, UBE2E2, UBE2M, UBE2Q1, UBE2Q2, UBE2R2, UBE3C, UBE4A, UBE4B, UBN1, UBN2, UBP1, UBR2, UBR3, UBR4, UBR5, UBTD1, UBXN11, UGCG, UGGT1, UHMK1, UIMC1, ULK1, UNC119, UNC5A, UNC93B1, UPF1, UPK3A, UPP1, UQCRB, USB1, USF2, USF3, USO1, USP12, USP15, USP16, USP25, USP3, USP32, USP34, USP48, USP7, USP8, USP9X, UTRN, UVSSA, VAMP3, VASH1, VASP, VAV1, VCAN, VCL, VCPIP1, VDR, VEGFA, VHL, VILL, VIM, VIPR1, VMP1, VNN1, VNN2, VPS13B, VPS13C, VPS13D, VPS37A, VPS53, VPS8, VPS9D1, VSIG2, VSIR, VSTM1, WAC, WARS1, WAS, WASHC4, WBP1L, WDFY1, WDFY2, WDFY3, WDFY4, WDR26, WDR74, WDR82, WIPF2, WIPI1, WIPI2, WNK1, WSB1, XAGE1A, XAGE1B, XIAP, XPNPEP3, XPO1, XPO6, XRCC4, XRN2, YIPF4, YKT6, YME1L1, YPEL2, YWHAB, YWHAH, YWHAZ, YY1, ZBED11, ZBP1, ZBTB18, ZBTB43, ZBTB47, ZBTB48, ZBTB7A, ZBTB7B, ZC3H13, ZC3H18, ZCCHC14, ZCCHC2, ZCCHC24, ZCWPW1, ZDHHC14, ZDHHC18, ZDHHC20, ZDHHC3, ZDHHC7, ZEB2, ZFAND3, ZFAND5, ZFC3H1, ZFHX3, ZFP36, ZFP36L1, ZFP91, ZFYVE16, ZMAT2, ZMAT3, ZMIZ2, ZMYM2, ZNF106, ZNF143, ZNF185, ZNF217, ZNF276, ZNF281, ZNF318, ZNF341, ZNF385A, ZNF407, ZNF438, ZNF467, ZNF503, ZNF516, ZNF609, ZNF641, ZNF655, ZNF787, ZNF791, ZNF800, ZNFX1, ZNRF2, ZRSR2, ZSWIM6, ZSWIM8, ZXDC, ZYG11B, ZYX, ZZEF1
